Gene lists read by software from the paper's tables and supplementary files (Rummagene). Names were converted to human gene symbols, whatever the organism studied; row order is not kept.

Genes (93): TSHZ2 CRYAB DNAJB1 DIAPH3 ID1 TPST1 SRGN SLC22A3 CBLN2 SST DLEU7 GRID2 GPNMB RGS1 TMEM255A COL21A1 GNA14 ITGB8 IL1RAPL1 ARHGAP24 PLCXD3 SCUBE3 HSP90AA1 NYAP1 AFF3 ARL17B ARL15 SFTA3 CSMD1 C3 FTL SPARC NOG ETNPPL C1QA SMIM32 CEBPD ELOVL5 SGCD SPP1 HILPDA CAV1 HSPA1A S100Z APBB1IP TMSB10 JAML GPC6 FERMT2 COL15A1 BIN1 NRXN1 MEPE BSG NAMPT NOX3 CD200R1L RIMKLB ANKRD37 CLU NHSL1 PRICKLE2 FCRL6 CHI3L1 GLUL GALNTL6 MGP SLC38A1 COL8A1 ZNF98 MEF2B PDE4D VIM ALDH1A1 SLC8A1 CENPP DOCK8 HSPH1 MT3 RASEF TPT1 C1QB C1QC AQP1 GFAP SMYD1 CPM HLA-DRB1 CHST9 APOE SEMA3E JADE1 IFI27
Column: media-1.xlsx-Custom_100_genes-Gene

Genes (91): JAML COL15A1 BIN1 PRICKLE2 GFAP SMYD1 SLC38A1 NAMPT C1QC C1QB SMIM32 PLCXD3 CENPP CBLN2 ZNF98 SRGN SLC8A1 NRXN1 C3 HILPDA FERMT2 CPM NOX3 FTL ANKRD37 ARHGAP24 CD200R1L TSHZ2 HSPH1 RGS1 AQP1 IL1RAPL1 RIMKLB DIAPH3 APBB1IP HSPA1A SLC22A3 C1QA VIM CLU ARL15 DOCK8 GPNMB TMSB10 GRID2 CEBPD TMEM255A SCUBE3 CAV1 HLA-DRB1 CHST9 GNA14 HSP90AA1 ELOVL5 GLUL DLEU7 ALDH1A1 DNAJB1 SPP1 MT3 AFF3 CHI3L1 PDE4D SPARC NOG IFI27 CRYAB ID1 CSMD1 SST RASEF BSG ITGB8 MEPE TPT1 NYAP1 TPST1 ARL17B GPC6 NHSL1 SEMA3E ETNPPL FCRL6 GALNTL6 SGCD APOE COL21A1 COL8A1 JADE1 MGP S100Z
Column: media-1.xlsx-Custom_100_genes-Ensembl_ID

Genes (2315): CADM3 TAFA5 CABCOCO1 NUMA1 ZNG1B XPO6 NSUN2 SNX8 RCAN2 AP5B1 TMEM14C PGM1 KIF5B GTPBP1 KDM4A LPCAT1 PPP4R4 GLRA3 LAMC1 NMNAT1 PANX2 FAT3 RSPO3 TOPBP1 MAP1LC3B SVEP1 SMARCA4 KIF1A EMSY CISD2 THY1 HRH1 COL11A1 MAP2K5 RORB APTX IKBKB DOC2A P2RX4 ZNF639 MRFAP1L1 ILF3 FXR2 PPP1R7 APP USP32 PSMA6 MDC1 PSIP1 ODR4 NUP107 SLIT2 FRA10AC1 CPEB1 PSD PIK3C3 DOT1L METTL16 YTHDC2 CHRM1 MAGI3 NSD2 CNTLN KCTD9 SMARCA1 ASH2L HNRNPH1 TASOR2 MAP2K1 KXD1 TOLLIP FOXJ2 CD200 TBCK STXBP4 CTCF CRYZL1 RHEB DHFR CRK CREB5 CCDC102B SFXN2 FKBP15 RSAD2 AFG2B TUBD1 PRR14L PDZD4 HSF1 SORD RAD18 ESR1 LPXN ROCK1 EZH2 IL3RA TRAF6 RXFP1 SH3RF2 ASIC1 MEIS3 KDM3A BCORL1 SNX1 GLS WFS1 RPF1 CLPX BCL2L13 ALCAM CORO1C EIF4E TNPO3 DICER1 DRD1 SH3GLB2 PNPLA6 ART3 F8 IRS1 WBP2 DLG4 CSNK1A1 RILPL2 PCSK1 WDR26 VHL STK32C ZBTB40 DMD YWHAQ PTPN11 CCND2 GRID2 PSRC1 MTRES1 FURIN ACAP2 FUT8 MYO1D RIMS4 SART1 ATIC SMYD3 GSR GRAMD1A TTC23L IGF2R PSMC5 BTAF1 WDR74 SEC16A CCK DRC3 TUBA4A ATXN2L ORAI2 ZMYM3 CKAP4 PLXNC1 KLHL1 IVNS1ABP MAN1B1 KLHL24 CSNK2A1 NIN AFF2 CHRNA7 EEF1G RPAP1 NDUFAB1 GCNT4 MKX IGSF3 EPM2AIP1 ERCC5 ARF1 RAVER1 ANKRD13A SECISBP2L TPMT APAF1 NPTX2 GCN1 GLT8D2 SH3BP5 C5AR1 PDE2A FREM1 SPAG1 IGSF9B TARDBP NAA40 PDIA2 PNMA2 TIMM50 ZSCAN12 PBX1 GART RTN1 DVL3 LIPA DDX10 NBL1 YY1AP1 CCNDBP1 BRIP1 TP53BP1 FAIM GIPC1 CDH7 CDHR2 TMEM130 RILPL1 CHRM2 SNAP23 DAZAP2 CD320 SEMA4B GALE HERC6 HDAC4 ABCD3 CCDC6 CFAP263 AP2A1 CAPN1 KCNMA1 TNNT2 TUBB4A TPBG ALG13 CCNT1 SRFBP1 KDM5D GMPS PDK1 NDRG4 MEN1 BIRC2 NUDT21 CDH11 FAP SNRNP200 NUP93 PDPK1 RCOR3 MAGI1 MON2 AARSD1 THYN1 RASD1 DDX3X MAPT MAP4K5 UMPS HOPX ALDH3A2 CRTAC1 ING1 ATPSCKMT AFG1L MAPK9 SQSTM1 CCDC77 SMAD1 ZER1 AAMP FH SCRN1 ELMOD1 RLF TSPAN3 LZIC DMXL1 PSMD3 CASP3 MEGF8 SLC6A1 PAIP2 ERRFI1 HTR5A CSE1L PRPF31 EIF2AK4 PCDHB14 PGAP2 MGMT SYNGR3 SFPQ GOT1 ACLY ABCA7 TMEM201 AKT1 GABRA3 TACC2 CHAF1A SEC13 DMWD RNF31 CTSA FAM76B ELOB FANCC XPC SCN3A SIRT2 SLC19A1 ZBTB1 ANKS6 NEFH MFN2 CAMK2D ROR2 NNAT LASP1 BCAR3 RNF187 MAD1L1 THRB ACTN1 SLITRK5 SLC35E1 ZYG11B ZNF449 ARNT RERG RSBN1 SEMA3A NUDCD2 AFG2A HAX1 NTNG2 LAMP2 RAB5A MALT1 RUBCN DLD TMEM185A ZBTB21 HDAC3 ZNF142 DDX50 IRS2 RIGI PDGFC FGF13 CTSL GABRB3 TNIP1 PEG10 ACYP2 IPO7 HADHA EPHB2 CLN3 PIBF1 ICAM5 PPM1A ZMYND19 ACACA PALB2 STAT5B ABAT CYP1B1 MAP4K4 NRXN1 SSB STRN4 PRNP SNX30 PRICKLE1 SP1 SMC3 PML CNOT1 PRKAG1 ECHS1 SIRT7 SLITRK4 CEP128 SACS BAIAP2 CCT6A CELSR2 CCDC136 DAPK1 DNMT3A ABCC1 NUDCD1 ZNF177 MYO15A AXIN2 AAR2 KPNA6 MITD1 ZNF608 SH3BGRL2 DNM2 PRDM10 FNDC5 UBR5 GABRB2 GNB3 ZCCHC10 IDH2 DNAJC10 GAS6 CLGN DHX30 VPS13A CDH6 UGDH TFEB HUWE1 MAX CHKA MPPED2 POLR2B MYO1B PRRC2A HBS1L CD47 ATRX CPSF6 CTBP1 PTCH1 PRMT1 C1RL CHUK OPRD1 RNF180 HYOU1 CDK16 ILDR2 DVL2 RHBDD2 MLXIP STK35 SPA17 CYBC1 CACYBP ZNF8 KCTD20 NOLC1 KCNH5 CRYAB PTBP2 DBN1 FEZ1 GXYLT2 PAK4 FSHR IL36R UBE4B SLC25A17 HNRNPM BMI1 IL1RAPL1 OGT NRSN1 CCKBR MAP1LC3A TRPC6 RABL3 ANKRD6 PNPT1 EGFR RARA RACGAP1 ENOX1 LINS1 HPCA STRIP1 RAD54L2 KMT2D HDAC10 VDAC2 TMTC4 EPHA7 CATSPER2 TRIM27 CYLD ANKRD13D ATF4 TRAP1 YTHDF1 FSIP1 CNTNAP4 BEX2 GBF1 ECPAS RNF121 P2RX7 MSH3 NBN PTCD2 GABRG3 CARM1 SESN2 UBE3A BCAS3 ZNF804A SLC23A2 DGAT1 SRD5A3 SLC6A17 SFSWAP CFL2 PCDH17 ANXA5 NCOA4 MAP3K1 ENO2 CGRRF1 LDHA PSKH1 PSME3 ZFAT VPS13B KCNK2 KAT2A ZNF76 ESRRG XPO7 SREBF1 COMT CPEB3 CCDC7 GABRD PITPNB DCTN1 HEATR5B TUSC2 LDLR RFX1 SNTG2 RMND1 NCK1 DNAH9 PREPL DHRS1 FECH ELAC2 PCBD2 ANKRD17 IPO11 PTPN1 EFHC1 TMEM43 WASL SCG2 NME1 HELLS ERCC2 BACE1 AP2A2 WASHC3 CXADR GNAI1 DHX29 PLCXD3 TRPM7 ATP2B1 VDAC1 GDA JAM3 DVL1 CUL3 MARK2 DIS3 COLQ SFXN1 DDI2 CMSS1 CNST GAD2 CDK5 COL23A1 MAN1A1 RANBP9 SCPEP1 CREBBP PKNOX2 RANGAP1 STYK1 OCRL KCTD5 NFAT5 FZD6 NDUFA3 RBM27 DLL1 PRKAR1A ZDHHC22 EPHA10 GABRA5 EFR3B HEXB POMT1 GNA11 ZMPSTE24 SCAPER FRMD6 PMS2 ACVR2A TNFRSF1A MIPOL1 DEPTOR SIAH1 CCDC91 TPPP CDC42 GPN2 BDNF ZNF827 RBM23 XPNPEP3 CDAN1 TLK1 CUL2 GOLGA2 SYP HIPK2 L1CAM APOL2 USP5 FAR1 CNR1 MYEF2 CNTN6 POLH ICA1 ROS1 PRKRA VLDLR FADS1 ZNF280C RBBP4 TYRO3 AGAP3 BLOC1S2 GBE1 SLC22A9 DLEU7 VWA8 SORCS1 CPEB2 NCBP1 PDE4A PKD1 ASTN2 FAIM2 SDHAF3 MTA1 SIRPA TEFM NFE2L1 STS PIN1 HRAS E2F3 PCDH8 MAPK14 GOLPH3 ULK2 NF1 RAB11A GLS2 FBXO45 TIMP2 NCBP3 ERC1 IMPDH1 FASN PHF7 KCNB1 MAP4K2 SSTR2 HSPH1 XRCC1 EMC4 PROS1 DRG1 UCN INVS ABCA1 POR TADA2A PINK1 TFE3 SF3B3 MINDY2 CADM4 CNTN2 GPR135 BCL7B LGMN MFF PRPS2 KEAP1 NOS1AP HTATIP2 RIPK1 LAPTM4B NOL4 LANCL2 PARK7 VEGFD CAMSAP2 SAMD5 SLIT3 CSNK1G1 VPS35 LIMK1 IFT25 SP3 TSPOAP1 UQCC1 EIF4A1 PCID2 MYLK UBAP2L USP9Y ZBTB10 SLC29A3 MAP3K7 PPP2R3A ARL8B TUFM PSMD1 APMAP RCC1 CELSR3 DYRK1B CFAP43 USP10 RBM15 CLSTN1 ZNF829 STAT2 ANKHD1 C1QBP TSNAXIP1 CDC37 NEFL UBR3 LIG4 NAA15 MEIS1 DHX9 ELMOD2 SHMT1 COIL LRRC20 PPFIA4 GAA PDCD6 NOC3L DDB2 VIPR1 LTA4H TFR2 TMEM164 ERGIC2 RASA1 PDCD6IP MVP CAMK2A CDH2 MAP4 HNRNPUL1 SLC17A6 FOXRED1 RHBDD1 SH3BP5L USP11 PLCG1 MTERF2 KLRG1 PORCN ATG10 MTCH2 CCDC61 ZNF106 UNC5A HIVEP2 CD2AP CNRIP1 EPRS1 PRKAB1 KCNC1 FSTL1 PLEKHM2 HCFC1 TTC12 MAP1S IGSF8 KLHL4 SYT16 STOML1 JPT2 ZFYVE1 GPC6 CUEDC2 KIAA1191 SCN8A SLC9A1 B4GAT1 ZFTRAF1 PNMA1 RXRA DPYSL2 PPARG TSHZ1 MAN2B1 HEXA MMADHC IL11RA KCNH4 GABRA4 FN3KRP E2F4 EMD MTHFR AFF3 MTREX POLR2H SHLD1 SEMA4C NRP1 API5 ATF2 LRTM1 CNP SPPL2A GSE1 CSMD1 NOS1 CANX SIN3A ECD TXNDC16 GREM2 TMEFF2 OSCP1 DHX57 MAPK8IP1 KLHDC2 TMEM33 NR1H3 GLRB SLC25A1 CALM3 SELENOT TNFRSF11A CLEC16A DDX27 SRCAP COQ8A AKAP11 ARID1A OGFR SPART IRF2BPL SREBF2 SRI RFC3 LIG3 RAI2 IL17D PRPF8 CBARP NTPCR BARD1 PMS1 TBK1 GPR162 KNDC1 PCDH11X ADAM9 RTKN2 RC3H1 DNAJB1 PER2 GSTO1 CACNG3 FAM161A IMMT YLPM1 CHRNA4 C1QL3 TMX2 CFAP46 SEMA3E TBR1 UBE2D2 AP3D1 ODF2L TRPC3 NAAA XPA PLAGL2 RBMX PRKAA2 XPO1 ZCCHC8 WDR12 HTR2A CDKL3 GAD1 ZBTB25 LONP1 CSNK1E ABCB6 TOMM34 BCAR1 IRAK2 FIBP FTO MYH10 MAP2 HSPB8 SPICE1 POGZ GABBR2 STX1A NREP DNAJC17 ASCC2 SLC30A7 DIP2A PRKCI LONRF3 GTPBP10 NRXN2 MPLKIP DDX1 METTL2A CENPP GORAB ZC3H7A NEDD4L RPN1 PURB FDFT1 YTHDF3 CCBE1 MCTS1 DYNC1H1 PKD2 AXIN1 UBTF PKIA TOM1L2 CAND1 SUMO1 ATXN2 CYP46A1 TRIM28 PSPC1 PLEKHB2 KCNK3 GTPBP4 SLMAP ATP6V1H DPY19L2 RIDA ERG28 CCT2 DIO2 ABL2 CHD5 TSPAN13 RAB7A RAB28 SS18 PLXNB2 PPFIA3 PARM1 ADAM10 RNASEH2B KCNQ4 HYCC2 BACH2 RABL2B SHARPIN URB1 SLITRK1 IFRD1 HRH2 PPID AKT2 ACTN2 TOMM40 NRSN2 KCNC3 PRPF19 DNAJC9 MOB4 TASOR SRSF2 PRKCZ TMBIM4 OPTN BCL11A CLK4 EPG5 PGBD1 CA4 ADRA1B CREG2 CSNK2A2 TRMT2A ATP10D AP1S3 GPATCH11 TRPC1 KLF16 CBX5 LRP6 BLVRA TNKS PPP3CA RAPGEF5 ADD1 MAPK11 ZC2HC1A PTPRQ FBXW11 ARL17B LIN28B ZCCHC17 RGPD8 ZBTB16 SCN7A PLA2R1 ADCYAP1R1 ALDH2 AGAP1 PLS3 APEX1 GRIN2B OSGIN2 SNX19 KLHL8 ZMIZ2 DACH2 RBCK1 GLB1 MAP7 DNAJB12 PYGB ZNF410 FBXW7 KCNF1 TRPC5 SLC39A9 CREG1 ALAD WRN NXF1 GAS2L1 STRN3 BRD4 PGAM5 CDK8 MAPK8 CDK14 SMARCA2 ASCC3 BSDC1 NCOA1 DZIP1L TOP2B CC2D1A HDAC2 DNMT1 CKAP5 PAK1IP1 GIGYF1 ERCC6 IRGQ SPATS2 SPRY2 UBE2D1 DYRK1A GIPC2 SLC25A40 GMEB2 DNAJA3 CCDC43 PRKACB BCL2L1 FIP1L1 ZBTB49 PPM1H PPP2CA YY1 PPFIA1 CYTH2 TCOF1 BMAL1 ETV3 PUM3 PHB2 DEK GPN1 ANK1 POLDIP2 TRAFD1 PPP2R1A CPNE9 ADGRB1 STK40 DCLK1 FLCN KCTD10 SLC43A2 EIF3A FLII ULK1 HSF4 ATP1A1 COL7A1 NEK11 MAP3K7CL GPBP1 PNPLA2 HPRT1 PCBP3 CUL5 NACC2 WASHC2A COL5A2 PRKCE ZNF592 NPAT JRK PAK2 HEXIM1 MAPK8IP2 NIPSNAP1 NAP1L5 GNAO1 PAPPA2 FXYD7 STXBP5 GJC1 MELTF BRI3BP KCNC4 PDGFRB CAMKV PRKAA1 FDX1 ECSIT CD276 ABTB1 SNX16 KCNJ9 IPO9 SPAG6 PPP1R1B ALG9 RMDN1 NECAB2 CMYA5 AP3B2 RECK CBX7 SH3BGR MED1 GPR158 CACUL1 TBC1D30 TRPV1 KDM1A TSHZ2 ADAMTS19 LGALSL TMEM192 ADNP FNTA MLF1 FBLN5 SLC35G2 RPA2 BID SDC3 PER3 MAPK8IP3 ZC4H2 COASY SLC4A1AP PIH1D1 NCEH1 DDX31 LATS1 MTCL1 HMGCR KPNA2 WAPL PPP4R1 GSDMB ATG16L1 NFE2L2 CHRM3 BRCA1 CTTN IFNAR1 NPY1R MAPK1 PER1 PARP1 EP300 NRDE2 SUPV3L1 PPP1R9B FOXG1 SNRPD1 TSC1 GLRA2 NLGN3 JPH1 KCNT2 TRMT1L PRKCG DCX MYBBP1A POLR2C TWSG1 CASP8AP2 CSNK2B LAMP1 CDC34 CDK7 ARHGEF7 ADORA1 SLC38A7 AP1M1 MCM9 THRA AKTIP MDM2 ROCK2 TNR RMND5A MAEA PEA15 SMC1A CCDC14 PLEKHA1 NEK6 ZNF341 TIMM29 INA IARS2 RHOT1 PRMT5 POLB TOP1 SIK2 CYP20A1 CBFB KCNK9 NR2C2 LENG8 SLC29A1 TWIST1 TIAM1 CCDC124 RFC5 NR6A1 PRPS1 MRPL45 PTDSS1 TBP YIF1B EIF2AK3 TCF20 BEAN1 HES4 CCDC62 FSCN1 CNTNAP3 ATL2 DRC1 TSPYL5 DMPK GPR137 SMPD3 ZNF451 CUL4B ZGRF1 RRP15 ASXL1 FZD3 GLYR1 ADIPOR1 STAU1 R3HDM1 MDM4 GRIK4 RC3H2 GRN NUP98 NEK4 GPR22 NCLN DCAF1 TDRD3 TRIM66 HMGN5 ADGRA2 PRPSAP1 TSPAN14 STMN3 TRPC4 CNGB1 DNAH1 ABCD4 ARHGAP35 PIK3R2 LMBR1L PTK2 SLC17A7 SCN9A HTR4 GABRA6 VPS50 PHF8 PIGF SEMA7A GSS MYO6 PCDH20 PEPD PDE4D CLCN4 CHD3 NCSTN HSPA9 CINP PWP1 CLPTM1L CXCL13 RECQL UNC45A RALGPS1 SRF SMARCAD1 WDR5 SMAD2 OXSR1 UBE2I GLOD4 PLXDC1 SAFB LMNB1 PRKN PTPRU CHFR HS3ST2 PRRT2 POLR2M TNFSF12 NIFK ARMH3 DAG1 MYLIP FHL1 DNAJB2 UBAP2 ATF1 ETV1 SWT1 EPHA4 PMM2 SYNM ABCA3 DDB1 PDE5A ELAVL1 CBLN2 CHAMP1 WARS1 THUMPD3 CACNA1G KCNK10 BCOR GANAB PAK1 B3GAT1 MET CRKL POPDC3 PPARGC1A RAPGEF3 PDHA1 PSMD10 TYK2 CBX3 FLYWCH1 NUP153 MTAP RCOR1 BCL7C GSK3B NKRF SF3B1 TNK2 ADAMTS2 SULT1A1 FSTL3 NECTIN3 HRH3 MVD PM20D2 SHLD2 CCT3 MLXIPL DAP3 GREB1L SRD5A1 RTCB FLOT2 DAB1 R3HDM2 SPECC1 SDK2 VCL PTCD1 TMEM106B SESN3 SIRT6 P4HB FBXO16 TOX4 DPM1 PPP2R3C TICAM2 DMKN GRIN1 RRP12 MRAP2 BNIP3 ZNF281 CYFIP2 XRCC4 HTR2C FOXO3 CDK5RAP1 NOP2 SMAD4 GALNTL6 HTR1E STMN1 ANAPC1 CDKL1 OLFM1 CD2BP2 EIPR1 SKP2 CACNA1B MINPP1 KCNK1 GHITM NONO LOXL2 ABI3BP FILIP1L DPP8 PRCP PID1 STAT1 BTRC EFTUD2 INPP4B LZTS1 ZCCHC2 NKAPD1 SMARCAL1 SLC25A39 TOP1MT GRIA1 CDC73 ZNF326 SCAF4 NEXN EMC1 COL5A1 FER ABCC8 GANC RBBP8 AP3M2 PTBP1 TNFSF13B PIKFYVE YJEFN3 IL34 TMX1 RSPRY1 ANKZF1 ERAP1 MTPAP SIMC1 BANK1 FASTKD4 PTGES3 UTP23 TCERG1L DHCR24 CLOCK TAF1 TRAF2 MYNN SATB2 DDX21 NUDT16L1 TMEM39A RNF112 TMUB2 FUBP3 TXNRD1 SNX17 RAI14 CDKN1B RBBP7 NRF1 TRUB1 LRIF1 ADAM17 IGSF1 KCNQ2 GUCY1A2 HSPBP1 CCT7 EIF5A TKT RMP64 CASP9 ITPRID2 FDPS GALNS PTCD3 IGBP1 DKK3 SEZ6L HOOK3 KATNA1 NEUROD2 IDE DDX51 POMGNT1 SETD4 CREB1 LRPPRC ATR FHAD1 BRINP1 WNT3 TMEM9B CDV3 CYREN PDHB SRCIN1 CNTNAP1 PDCD10 BRAF SEMA3D ESR2 NUTF2 CNNM3 SPOCK1 ATP2A2 NPC1 ADAMTSL3 CACNA1C SAXO6 EIF2AK2 KLHL26 ELK4 PREP RO60 EXOSC10 RASSF5 EHMT2 ALK HS6ST2 AJAP1 NCS1 BICRAL DHDDS ERCC1 UNG TSC2 IFIT1 RAB9A U2AF2 DDX39B PTK2B SSBP3 BAG2 MAP1A UCHL1 SAT2 RPRML RIPOR1 DMXL2 XRCC5 ZMYM1 AKR1B1 SLC22A5 NT5DC3 KHSRP MAVS TOP3B SSX2IP TERF2 URGCP PEBP4 ZNF395 CKAP2 PI4KA FHL2 SPRYD7 USP38 FANCI GP6 DKC1 LSM12 ACHE GMDS PANK2 CASP6 DPF2 GMFB STAT6 PLA2G6 HSPA4 ZMIZ1 WWP1 LGALS8 NCOR1 CRYGS COL4A1 LINGO2 REXO2 FADS2 SPIN1 ATPAF1 MTOR FRAS1 SETDB1 ZBTB4 CUBN BRD3 XPO5 FAAH GNS SNRPB CAPN3 HDAC8 CEP85 ZFX CRHR1 HDAC5 RNF38 ADGRL1 ARFIP1 MPDZ RGN EPHB6 PITHD1 GRM4 NOM1 MOB2 NAA16 FZR1 GRID1 KCNH2 DCDC1 RTN4 MAP7D1 KRAS GHR TTC9C TAB1 PWWP3A WDHD1 NGB ANP32E ATL3 VPS4A SH2D3C METTL3 FLRT3 CD83 CEP44 INO80D SLC25A4 JDP2 PC PDZD7 DDX55 NCAM1 PRXL2A DIS3L2 TIAM2 SUGP2 RTN4IP1 CSPP1 UBE2D3 PTH2R PCCB NRN1 RRM1 EGLN1 EID1 KCNAB3 CSK MAP4K3 MCHR2 RWDD4 ARHGEF2 AIFM1 ELK1 TOX2 NGDN MTFR1L DPP4 WDR37 SCML2 CARF CDK18 GRK2 UBASH3B TUBB2A RBM10 RAP2A TMTC3 UBE2L3 OPRM1 SMAD3 IKZF2 IFT57 CTNNAL1 RUFY2 HEATR5A SEL1L PLEKHO1 SKP1 ISOC2 CRIPT TCFL5 ROR1 EHBP1 AKT3 PABPC4 MPHOSPH9 STRIP2 FKTN ZDHHC17 DNM1 CA10 LRP1 NSUN5 NAV1 RSRC1 PAPSS1 NAP1L3 TM9SF4 ZFYVE21 RABL6 KDM6A KLHL13 ABHD6 APH1B PTK7 TUBB ESRRA ZC3H18 NEURL4 VGF ECHDC1 MLH1 MAL2 HPS5 ITGAV PSMC2 DDX3Y ATP5F1C CABYR RUNX1T1 AP2M1 CCT8 GFPT1 NAT10 TELO2 UBA1 SEC23B TRIM5 HSDL1 EHMT1 DDX19A CDC27 KCNJ6 AFAP1L2 DDX6 SMARCC1 CDC123 VSTM2L LRRC47 ATAD3A GRIA2 TTC4 GRM7 EIF4G1 RANBP2 SEZ6L2 CUX2 ACSL4 CLTC COL4A2 GCLM TDRD7 NUP214 SRC EED SPIN3 TSLIG3A CACNA2D1 BRIX1 PSMB5 RPAP3 CX3CL1 MAP1B RAD52 TCF4 COL10A1 MPPED1 PTPA FAF1 HTT KMT2A MEST SPATA7 MYO5A MTR BTBD9 ENOX2 SART3 RNF167 MSH6 THAP2 MICAL2 CBLN4 PPM1D BMP8A HPCAL1 RELA IPO5 GPR12 NR3C1 VIPR2 TXNDC9 AMIGO1 HS3ST5 PROSER1 SLC24A4 SF3A1 CLN5 EZH1 CUL1 ADGRB2 AHR NETO1 FANCA SNCA TESK2 EIF2S1 HMGN3 CLK2 CCAR2 SMARCA5 FNDC3B KDM6B SCN4B PRKDC PSMD4 RGS4 SENP6 PPP1R15B NPTN PTPN5 FBXO33 EFNB2 AMOT RBM19 XRCC6 SIAE ITGA3 ERCC4 RTL8C SRA1 SRPK1 EVI5 TANGO2 FKBP11 P4HTM PDGFB TMA16 PRMT8 TMEM237 XPNPEP1 CUL4A KCNH3 MAPRE2 HNRNPD AGO1 RETREG3 CNIH4 ADGRA1 BCR FAM53C NCOR2 ADRB1 HNRNPF NFX1 ANO3 EPHA3 SLC25A11 NECTIN1 CDK10 GYS1 ZSCAN26 TDO2 DHX34 SGK1 KCNV1 SYNPO2 DTNBP1 CCT5 TMEM120B MRE11 TECPR1 TSG101 GPR63 NRAS EFR3A TET1 GTF2I ILK PRDM15 XIAP MTHFD1 PRPF3 FAM193A GABRG2 OSBP2 BAP1 CDKN2AIP SMARCE1 PHF10 FUS CFAP20 HNRNPLL ESF1 PSMD2 JAG1 SDHA ME1 BMPER SNX4 SCG5 ZYX TRO KHDRBS1 FBXO42 PGGT1B GRM1 OGG1 PTPDC1 SMARCB1 DTX1 ZUP1 NUCB2 PKD1L1 HECTD4 APLF EWSR1 PIK3CA ZNF512 GSK3A VAMP3 MAPK12 NF2 SUGCT MCCC1 BECN1 KCNK12 CAMK1 AMFR CLSTN3 CIP2A ATG5 ELOVL5 HSPD1 NBPF3 BAZ2B DDX25 MRTFA FNDC3A SIRT1 BCCIP ATL1 GRIK3 UPF1 BCAN ECE1 GRM2 NOL4L SLC20A2 RAB11FIP5 HADHB CUTA KPNA3 RAN TNFRSF21 EEF1A2 NFKB1 POLE XPR1 ABL1 COL25A1 RNF128 TSPAN7 PFKFB3 ATXN3 APPBP2 RCN2 KIAA2013 CAMK2B RIC8A NR1H2 UNC13A TMPO PGAP1 OGDH PTGFRN GRM3 TLK2 CENPV EDRF1 DLG1 FGF9 KCNK4 MTRF1 PRKAG2 RANBP3 RAPGEF6 MAPK3 PRKACA USP7 CYCS TRIM25 ACVR1B TCEANC2 PKD2L1 VSTM2B ATP13A2 UEVLD RPS6KA5 ARRB1 NEFM RUVBL2 DNAH2 MXD1 MXRA7 SLC2A4RG NEMP1 SNX27 NTN4 RIMS3 PDIA3 RASD2 CDH22 PSEN1 LURAP1 RBX1 ALG6 KCNH1 MAP3K14 PDXDC1 RWDD1 ZFYVE26 CAD CD55 MKRN2 IKZF4 SNAP25 ALG11 VSNL1 RNF2 ITGA2B ADAR DNAH5 PIK3CB PGK1 PTPRF EIF4EBP2 SLITRK2 LARP4 KCNIP2 GNB1L GRIK5 RAF1 BAD KITLG TRRAP TBC1D22B STUB1 CLCN5 HK1 MCM3AP SPATS2L RSPO2 STMN2 PHF12 SEMA3C BAG6 LAMA3 GAP43 SNAP47 PLCB1 SLC12A6 ERCC3 MZF1 TMEM209 TUBB3 CLK3 ARG2 RAD50 GPHN GRM5 FAM117B HEATR3 PTEN HNMT IDH1 TNXB RPTOR CCDC57 TRAF3 AKAP8 CACNA1D PLEKHH2 HCN2 RIPK2 NQO2 LUC7L PCDH11Y SENP1 FBXO25 PTOV1 NEK1 POLR2E ITPR1 POU2F1 PARP11 PGD DAZAP1 YIPF5 RBM14 SNTB2 KPNA1 CAT SYNCRIP KDM5B CLCN3 NT5C2 PRMT9 RBBP5 TTI1 ZFAND5 KPNB1 HDAC6 CCDC170 MID2 STK11 TSPAN31 H2AX PHLDB2 CDH3 E4F1 NRP2 TRIM23 GMEB1 GABRA1 CASP2 ARID3B SBNO1 ITCH GNPAT SRSF1 EPDR1 FGFR1 GAB1 SIRT3 AHRR GRK5 USP36 GPR26 MCPH1 GUSB ITPKA ACAT1 DNAH14 EGR3 KIAA0408 EIF1B MSH2 NVL POLR2A N4BP2 ELOC SHFL NYAP1 TCP1 ANKRD40 TFAM IL10RB SDAD1 SOD1 TWIST2 MNS1 SCFD2 GSTM3 KCNT1 RARB PDGFA SMURF1 VAPB GPBP1L1 RETREG1 BRSK2 SURF6 CNNM1 SNX10 PELP1 INKA2 TRAF5 KCNA4 PLEC PHF6 FABP3 SSRP1 RELN YWHAZ CDKAL1 SDHB CFDP1 SPECC1L EDIL3 SND1 JADE1 ALKBH5 RUVBL1 MAP2K4 SMURF2 ABCG1 GTF3C1 LANCL1 CPS1 PCDH10 ATXN7L2 HGS CDK9 ATP5F1A PPP1CA WWP2 OTUB1 PKM CRY2 MED12 RRP1B ENKUR FAM168A ZBTB48 ZNF346 CBX1 PEF1 NELL1 CDH13 FAF2 QPCTL GBA1 LARP4B DNAI1 HEATR6 TERF1 LSG1 FGF10 KCNS1 RPA1 ZCCHC3 SCAMP4 SQLE EIF4ENIF1 SLC17A5 SIK3
Column: media-2.xlsx-AD-pTau-free_vs_Ctrl_pbulk-Unnamed_1

Genes (1362): HPCAL1 MEIS2 EPRS1 HILPDA PRMT1 PIK3R2 PTBP1 HDAC10 GLS ELAVL1 DDX1 GMPS FMC1 PLEC ITGB8 NXF1 CUL4A PPARA H3-3B AEBP1 SLC25A39 ACTN4 YY1AP1 TRPS1 GLI3 SFXN1 CLTC PON2 FOXO1 ERBB2 DNMT3A HSPA1A P2RY1 ADAMTS1 PCNX3 FAF2 EMP1 G6PD ZBTB4 BMPR1A MAP1S SSB ACAP2 NUP98 FAM107A MAVS DAZAP1 MTA2 BSG PRR13 MAPK10 P4HB SHC1 MARK2 MT3 SPOCK1 SMARCC1 GLUD1 PTPN11 DMXL2 TCF4 HRH1 CAMK2G XPO7 SLC25A1 EMC1 MINDY2 ERLIN2 EPAS1 PCCB C3 PPM1A STK40 HSPH1 ARF1 RASSF4 ADORA2B ILDR2 TMEM130 NDRG4 ATXN2L SOD3 ZNF592 DMD IGF2BP3 NOTCH2 DDX6 NCAM1 TNS2 ANKHD1 CTSH NFX1 RAPGEF3 INO80D CD82 CSNK2A2 ADCYAP1R1 DVL1 EIF3C NYAP1 SND1 GLUL ADIPOR1 CAMSAP2 SEC23B BNIP3 SEC13 UBAP2L MEGF8 MAPK11 ADNP UBE2I ZNF512 LENG8 IPO9 SACS IL11RA B3GAT1 SIN3A PABPC1L PSD3 PLEKHO1 PDE4B CANX PAX6 BSDC1 MTOR WBP2 KMT2A NCLN DDX27 URGCP TOM1L2 P4HA1 MOV10 ATF4 ATF6 PCDH17 PARP1 TELO2 TJP1 SOD1 SDC3 UBE2L3 RBM19 GRID1 BAIAP2 TMEM106B SLC16A9 BCL2L1 TNK2 DNAJB1 TAP1 MXRA7 SH3GLB2 PLEKHM2 KLHL26 PSMD2 CDC34 CCT8 TGFB2 SF3B3 FSTL1 PADI2 SIGIRR GAA STAT2 USP7 FAT3 CTNND2 SIRPA ALDH2 PDHB EWSR1 RBM12 SDHA FNDC3A BRAF CGNL1 KDM3A SLC23A2 CADM4 CYP2J2 SYNCRIP SPTBN1 GABRA2 SLC1A2 ACKR3 SORT1 ARID1A SEPTIN5 COLEC12 ABCC1 NAP1L3 SLITRK2 SFPQ GNAQ HK1 CLIC4 STUB1 COL21A1 TOP3B MYLK CDK18 PLIN5 EIF4EBP2 RAB7A MRTFB RNF187 CRK SLC17A7 IRS2 CLCN3 OGT TPCN1 COASY PDXDC1 RELA RETREG3 BCAM ZYX TRIM23 SLC22A5 RBMS3 RBM38 MAPKAPK2 FAM3A GRN TSPAN14 NCSTN CCAR2 CCDC9 PEA15 GRIN2C NCOR1 FLOT2 BAG6 NPTN HSPD1 CYBC1 APOL2 PPFIA1 DAG1 GOT1 PHLPP1 YTHDF1 ENO2 SOX9 CHKA MSN TAB1 PSPC1 HDAC3 CNP TCP1 APEX1 FOXRED1 IL6ST ZBTB1 ITGB4 TOP2B CTNNA1 ASTN2 SOX21 ADGRL1 RYR1 NHERF1 INHBB NTRK2 CRY2 CHD7 KHDRBS1 MAPT CD59 EIF4A1 GLOD4 HERC2 LIFR MYH9 BCAS3 JADE1 MFN2 TNFSF13 ATP5F1C SQSTM1 UBE2D3 SOX5 SOST SIK3 CD47 PDHA1 PDGFRB MVP CSK SELENOT ABCD3 DIP2B LPIN1 HES6 AQP1 MKNK1 PIK3R1 EGFL8 PRPF3 NCOA1 ATRX RIPOR1 ATP1A1 CPEB3 MAL RHOA MRTFA TSPAN3 ZFTRAF1 PGK1 ERAP1 GSTM1 NT5C2 HIPK3 RUNX1T1 SMOX UBR5 GRB2 SAFB USP36 FNDC3B SNX27 TIPARP APC MED12 PLD2 SMAD4 CAMK2B RPA1 STIM2 XRCC6 SMC3 GPRASP1 EPHA4 LRRC47 TMX2 SAMD4A EPHX1 GRIN1 ZSCAN26 TMEM164 CEP170 ATL3 NEK6 BCAR3 MEN1 ADGRB1 ATP13A2 CDC73 DDB1 GMFB HSPA4 PPP2CA EXOSC10 RMND5A FDFT1 RGN GPR162 DPF2 KIAA2013 ZNF687 PRKCA RAN AKT2 HEPACAM TRMT2A CUL1 RXRA SART3 CTSL ABAT KPNA1 TIMM29 MAPK12 OSBP2 ULK1 SPP1 KRTCAP2 TYK2 KCNQ2 RPAP1 CLEC16A P4HTM MAPK8IP1 CSNK1E LRP1 NSD2 ADGRA3 STMN2 ZC3H18 HTT STMN3 DLD TXNRD1 YWHAQ CUEDC2 EFS IDH2 TSC1 VDAC1 BCL2L2 BMPR2 PI16 NOTCH1 SART1 HDAC5 HNRNPA1L2 BRD3 XPA RGPD6 ESRRA ZIC2 GYS1 NLGN3 SF3A1 DPF3 SCRN1 ARHGAP35 BTRC AP3D1 UBR3 CNOT1 ZEB2 PYGM PRCP PLIN4 HEXA ANKRD40 SMO DST RUBCN GLCCI1 INSR NDP MICAL2 DIS3L2 PNPLA2 DMPK VIM SMAD1 FAM53C PMP22 BAALC CC2D1A CNTN2 HYOU1 PNMA1 PDE4DIP ANXA5 APCDD1 SLCO1C1 TSPOAP1 PGM1 ANGPTL4 HNRNPUL1 ARRB1 CX3CL1 TRAP1 DAP3 DPYSL2 NUDT16L1 CCDC50 CCNY MAP1B ABCA1 KPNA3 KDM4A CDK10 FAM168A LUC7L CSNK1A1 GOLPH3 NINJ1 FMN2 ZMIZ1 OTUB1 GRIA2 TAP2 SLC3A2 SHROOM1 APMAP TRPV1 FOXJ1 PALLD NSUN2 PSME3 SFSWAP CRYAB HSPB8 EHMT1 DMWD AXIN1 CYP27A1 SLC1A3 ENTPD2 HNRNPD CBS ADGRB2 LDHA MSI1 GPRC5C ACACB SPECC1L KAT2A BTAF1 STAU1 NIPSNAP1 PTPRJ IPO5 CRYZL1 CCT3 BIN1 RBCK1 PSRC1 CLU ZCCHC8 WDFY3 PRRC2A CLSTN1 ZMYM3 HNRNPH1 AQP4 BCL6 NCBP1 ALKBH5 NIN NDRG1 SPATS2L PML PTCH1 MAP4K4 PAIP2 CUL3 BCKDK TAB2 IRF2BP1 TDRD3 DNM2 EPHB1 MEGF10 GPR37L1 GSR THY1 IGF2R S1PR1 ABL1 ERCC2 PTEN ZNF451 PRNP NONO U2AF2 KIAA1191 ILK APP NCOR2 CCT2 HDAC6 ZNF827 CTSA AKTIP MAPK8IP3 GPBP1 CPEB1 ITPRID2 RFX2 PSMA6 CDH23 CDC42 S100A1 GUSB SAT2 HMGCR AP1M1 GSTO1 MYO5A AKT1 MAP1LC3B GNA14 FHL1 GCN1 PKM ASCL1 RBBP4 SLC6A1 KIF1A IL17RB H2AX C4B FGFR1 GBA1 KCNMA1 MAP4K2 KPNB1 KLHL24 TP53BP2 BMPR1B GPR137 SPON1 FIBP HSPA9 GRK2 MYH10 PTCD3 FLII GRAMD1A PITPNB PIK3C3 PRPSAP1 PRPF19 NEURL4 SGSH FERMT2 NEBL PGD ATM ADAM17 BCAN POLR2H SEPTIN9 SCRIB MSI2 KPNA6 SSRP1 SNX17 VEGFA CLPX SEMA4C LGR4 IKBKG PIN1 PER3 CYFIP2 RPN1 CD46 CDH11 GNAI2 NTNG2 IGSF8 STRIP1 CSRP1 ZNF142 GHITM SEC16A ZNF683 TM9SF4 WFS1 PNPLA6 TPST1 CCT7 DDX3X KLF16 SLC35E1 PICALM AGAP1 NAA40 PPP1R1B KNDC1 RBM14 BIRC2 XPO6 POLR2B SLC5A3 ADD1 HTRA1 SS18 STK11 ZFAND5 AP3B2 CAMK1 NF2 PRPF8 AP2M1 TRPM3 ADORA1 CTNND1 MYO6 ZFYVE21 PTPRZ1 ACVR1B PRKACB TRAF3IP2 ATXN2 TLK1 SRSF1 DTX1 ZFPL1 DVL3 NCOA2 NECTIN2 SSX2IP TERF1 NBL1 SMARCB1 WASL ATL1 RAVER1 THRA NFATC4 TERF2 KHSRP SMAD2 CKAP5 PRXL2A GSTM3 UBE4B SEMA4B VSNL1 VPS35 PLTP AKT3 TLR4 NCEH1 YTHDF3 PEG10 POLR2A TNPO3 RASSF8 SEMA4D MAPRE2 BAZ2B PPP3CA PDIA3 KCNJ10 MEPCE SIAE PKD1 TUBB TMUB2 FGF2 USP32 DPP8 MAP4 SPIN1 CAMK2A MAPK8IP2 RORB AAMP EGFR PSMD4 EFR3A SEL1L MAP2 RO60 PFKP ETV5 WDR37 PRICKLE2 RIDA ALDH7A1 TUBB4A PRKAR1A SENP6 PCDH10 KDM1A HCFC1 HADHA MAPK1 GNS NACC2 TRIB2 RUVBL2 MAP7 BEX2 PIEZO1 RAD54L2 ERCC1 TP53 EFR3B NFE2L2 IFNAR1 GABRG1 PRODH PDPK1 DNAJA1 SMARCA5 CADM3 TRIM47 PDIA4 EEF1A2 PTGES3 SMARCA2 INPPL1 UBA1 KDM6B CCK OLFM2 KIF2A CD44 SORL1 APOE ALG2 GRM3 HOXB7 TUFM GTPBP1 FOXG1 RHOC BCR NOLC1 DHCR24 SLC25A11 LARP4 ATP2A2 RNF38 ATP5F1A RANGAP1 PPP1R9B GAS2L1 LAMP2 DHX9 DIP2A HNRNPLL STAT3 FIP1L1 ELOVL5 IMPDH2 TRIM28 ITCH ATIC EIF5A GLB1 SYNM NR1H2 CALM3 ASXL1 FUS NAMPT CSF1 PINK1 CNTNAP3 PLXNB2 CYP46A1 SORCS2 ERC1 PHF21B TJP2 PLA2G6 PRPF31 BAG3 POU2F1 FOXO3 CCDC136 ILF3 PRKACA CDH2 NRXN1 ADAR VAPB PRKDC YWHAZ UBTF FTO KPNA2 ZNF768 BACE1 RASD1 GTF3C1 IRAK1 CRB2 STMN1 ALCAM RBPJ SLC25A4 ACTN1 GJA1 KLHDC2 RANBP2 ATXN1 CBR1 XRCC5 PARK7 DNMT1 IL17D TGFBR3 CLK3 DGAT1 AP1B1 ANKRD17 SP3 RHBDD2 NRXN2 NHSL1 HGF TCF20 NUMA1 NOTCH2NLA NFKB2 ACLY GJB6 RBL2 PYGB EP300 NAV2 TRAF2 HIPK2 CHD5 MTR THAP11 EZH1 PSMB5 LONRF3 SREBF2 MCCC1 STK32C TRPM4 SHANK3 CKAP4 SERPINH1 IRF2BPL ACYP2 HCN2 ZNF346 TFRC GABBR1 EMD ARHGEF7 LPCAT1 POLDIP2 POLR2C BRSK2 FASTKD4 MFGE8 PTPA POU3F3 CREBBP TYRO3 ECE1 KAT5 HSP90AA1 RBM23 MIIP CD151 SLC35G2 ME1 UCHL1 MEIS3 SLC20A2 GAB1 CRKL PHF10 AFF1 RBM15 PTK2B SERPINA3 TAF1 CCDC6 CBX7 HSPA2 HECTD4 MKRN2 FBL TPPP RHOT1 PSMD3 MAP7D1 PPP1R15B DCTN1 RANBP9 GAS6 ID4 PCBD1 SDC2 SLC39A11 IPO7 RTN4 IGF1R SH3BP5L TNFRSF1A R3HDM2 UQCC1 GADD45G MPDU1 CTDSPL ADCY2 FAIM2 IRS1 TMEM14C RBM10 NAP1L4 HGS CACYBP LASP1 STIM1 ECPAS WDR26 PNMA2 AGAP3 CDC14A YLPM1 PER1 SDHB MAEA ITGB5 NTSR2 PTPRF VDAC2 SYVN1 HSF1 MRFAP1L1 FTL KCNN3 TOX4 C1QBP RBBP7 LRRC59 CAND1 GRAMD2B SRCAP EHBP1 MAP1A LONP1 TSC2 YJEFN3 FGFR3 SNX1 MAP3K7 RIMKLB NFAT5 DAPK1 NCS1 TAFA5 CDK9 NAIP FAM193A EMX2 PRMT5 SPART ITGAV FH PTK2 PC KEAP1 YAP1 DNM1 FGFR2 MAP1LC3A SASH1 USP10 EIF4G1 RREB1 DHX30 NPNT USP11 ITGA3 GIGYF1 ALDOA TOLLIP STAT6 MYBBP1A TNFSF12 MAOB TARDBP PDZD4 ISOC2 SMARCA1 SNX33 TUBB2A FAT1 SHMT2 SECISBP2L HDAC1 FYN WWC1 FUBP3 GFAP IRGQ RNF167 CLCN4 STRN4 ETNPPL DLG4 TMSB10 APH1B SF3B1 CTTN POR METTL3 ABCC9 IQGAP1 NOM1 TFE3 NT5E MAN1B1 TMX1 FGF1 API5 MBNL1 RANBP3 KIF5B SMC1A PPP1CA ATP6V1H GTF2I TTC9C SNRNP200 DKK3 BRD4 SMARCA4 FASN SLC11A2 PHB2 VEGFB PBXIP1 ZBTB16 REPS1 PSD PAK2 ASIC1 CNNM3 CCT5 FADS2 GPT PLCB1 AXL JAK1 AP2A1 CEBPD SESN3 SSBP3 GSK3A GPRC5B DDR1 NCOA4 CBX5 CDK17 AKAP11 RAB5A CD99 PSMD1 PRRT2 ZMIZ2 TPT1 ATPAF1 PIKFYVE XPO1 COMT PDCD6 MAP3K5 TMEM9B SLMAP IDUA SYP CAT PPP1R37 GPBP1L1 PREPL LAMP1 RTL8C CELSR2 RALGPS1 PPP2R1A ZFHX4 SHFL DDX3Y RFX4 IFRD1 RIC8A EPHX2 ELAC2 POMGNT1 LANCL1 NEFL SIK2 KAT2B ATL2 OLFM1 WASHC4 ARL8B CHI3L1 CPSF6 LOC102724560 FZD3 NQO1 GMEB2 TACC2 TASOR RAF1 SNURF KCNIP2 PEF1 BCORL1 ZNF106 FEZ1 CPEB2 PAK4 POLR2G MTA1 DNAJB4 NEK1 RABL6 MAPK3 NDRG2 PLCG1 PMS2 POGZ PAPSS1 APPBP2 PFKFB3 PSMC5 ERCC3 JDP2 PARD3 BMP7 CTBP1 PTPRG SUGP2 UNG HUWE1 EPOR RILPL1 CDKN1B CACNA1C USP5 CLPTM1L SREBF1 DNAH7 MGMT GNAO1 NRP1 PDGFA MTCH2 HSPA8 CHD3 CDK16 CPT1A IARS2 OPTN UPF1 TOP1 TBCK DOT1L B4GAT1 XPNPEP1 AMFR BAP1 SELENBP1 DNAJB2 OGFR MCM3AP ADRA1A NCBP3 SMPD1 RAC1 CSNK2A1 CLK2 SRI SCAF4 BRINP1 MERTK CBX1 APLN LTBP1 ZFYVE1 RTCB ABCA3 EGLN3 SPECC1 STX7 CNTNAP1 LARP4B FXR2 ITGA6 NFE2L1 CTNNB1 SOX2 LATS1 TKT MAOA ABCF3 JAM2 FLCN DYRK1A TCF7L2 SIGMAR1 RAD50 HAP1 MFF HIF1A PI4KA LRP6 ZER1 EDNRB BCCIP DDX39B CSNK2B TUBB2B MPDZ PLS3 SPPL2A MRPL45 ABCB6 PHGDH ERRFI1 NPC1 ATG2A WARS1 OGDH CCT6A DNAJC10 CUTA CHFR EIF3A VPS4A PTPN13 PPFIA4 SP1 SLC39A9 ALAD SLC2A4RG RBMX AMOT STX1A EFTUD2 PWP1 SIRT2 NSUN5 GBF1 GOLGA2 ELK1 IRF3 KCNC4 DVL2 SDC4 GANAB IKBKB SMTN C4A SNAP25 STAT1 SMAD3 EEF1G DTNA NAV1 ORAI3 SLC2A1 TP53BP1 HNRNPF CDC37 CFLAR DYNC1H1 BMP2K ZNF410 HSF4 KMT2D PTOV1 TSPAN7 PLEKHB2 LTBR AP2A2 TRRAP PTDSS1 TRO HNRNPM HADHB IQSEC1 TTC4
Column: media-4.xlsx-PlaqueTox_Assoc_AstSoma_Genes-Gene_NP_Tau_within_donor_scaled_Layer_Donor

Paper: PMC13779340 (part 1 of 3)
